Paper: PMC7874707
Gene lists read by software from the paper's tables and supplementary files (Rummagene). Names were converted to human gene symbols, whatever the organism studied; row order is not kept.

Column: biol-13-090.nxml--mRNA
Caption: 50 interactions were regarded as seed miRNA-mRNA interactions for UM patients, as displayed in **Table 1**  Seed miRNA-mRNA interactions for UM patientsLMAN1MC2RMESTMIR155HGMKNK1MMP11NEDD9NLRP1ODZ4OGG1OR51E1OSBP2PDE2ASEC22CSGCZSH3TC2SLIT3SORBS2TBC1D22BTGFBINFATC4PAIP2BPCBP4PDCPYCRL
Genes (24): FBXL7 KLHL3 GPX5 LILRB5 DIO3 HOXA10 EXTL1 KRT39 BSDC1 CD209 ASPG LIN7A HECW1 HOXC11 FGF13 CD96 ISG15 LINGO2 DEFB109B GABRA3 TMEM244 C4BPA HOXC10 HOXD8

Column: biol-13-090.nxml--mRNA_1
Genes (24): SGCZ OGG1 LMAN1 MKNK1 SLIT3 TGFBI PYCR3 NEDD9 TENM4 SH3TC2 TBC1D22B NFATC4 PAIP2B OR51E1 SEC22C NLRP1 MEST PCBP4 OSBP2 SORBS2 MC2R PDC MMP11 PDE2A
